Gene lists read by software from the paper's tables and supplementary files (Rummagene). Names were converted to human gene symbols, whatever the organism studied; row order is not kept.

Genes (34): FUT8 CD274 USP10 CHST8 PRKDC ZDHHC9 LRRK2 USP7 OTUB1 GALNT6 TIGIT MGAT5 SPOP TRIM21 MIB2 USP24 CDK1 ARIH1 BTLA VSIR ST3GAL4 STT3A CTLA4 JAK1 KEAP1 USP22 GLT1D1 USP2 KLHL22 NEDD4 USP9X B4GALT1 MDM2 HUWE1
Column: 12929_2025_Article_1202.nxml-Table_1-Protein

Paper: PMC12765318
